Paper: PMC12689612
Source: Rummagene, which extracts columns of genes from supplementary tables. Genes are given as human symbols even where the study used another organism, and not in the table's order.

Column: 41598_2025_Article_27414.nxml-Table_2-Gene
Genes (6): CXCL1, CXCL8, FGF5, GAPDH, IL6, VEGFA

Column: 41598_2025_Article_27414.nxml-Table_5-Protein
Genes (10): CCL2, CXCL1, CXCL12, CXCL8, EGF, HGF, ICAM1, IL6, SERPINE1, VEGFA
